Source: Rummagene, which extracts columns of genes from supplementary tables. Genes are given as human symbols even where the study used another organism, and not in the table's order.

Genes (14): IFI6, PARP12, MMP3, BST2, GSDME, AIM2, ISG15, INHBA, MMP1, MMP10, PTHLH, CXCL11, CXCL10, MMP12
Column: main.nxml-Table_3-Up-regulated_expression

Genes (11): SPINK7, MAL, KRT13, TGM3, ENDOU, CRNN, KRT4, FAM3B, RHCG, SPINK5, TMPRSS11B
Column: main.nxml-Table_3-Unnamed_3

Genes (103): NMU, MGLL, ALOX12, ALDH3A1, KRT3, GBP1, CRCT1, CEP55, CILP, IFI27, SLC16A6, PLAU, APOL1, EPHX3, FAM3D, DAPL1, MUC15, WARS1, KRT15, EMP1, ITM2A, DDX60, SLURP1, FCER1A, TPRG1, IFIT3, CA2, ISG15, PPL, AADAC, DNASE1L3, MAL, TMPRSS11D, FAM3B, RRAGD, IFI44L, KRT4, PPP1R3C, SH3BGRL2, PTHLH, RTP4, TMPRSS11E, TGFBI, MAGEA3, CXCL10, KRT13, CXCL11, FLG, CRNN, A2ML1, MYZAP, RSAD2, MAGEA6, GPX3, HLF, TMPRSS11B, MMP7, CTSC, CAPN14, PSMB9, LAMC2, CDH3, KRT78, SCEL, SPINK5, CLDN17, ENDOU, BST2, TGM3, CLCA4, CAPNS2, GALNT6, SASH1, PTN, ECM1, CXCL1, MMP9, PRSS3, CMPK2, ST6GALNAC1, COL4A1, MMP12, MMP1, SPINK7, ZNF185, CYP2C18, SPNS2, CTTNBP2, CYP3A5, CWH43, HPGD, ANKRD35, HOPX, GSDME, IFIT1, TGM1, IFI6, RHCG, IFI44, PARP12, AIM2, VSIG10L, CXCL9
Column: mmc2.xlsx-Sup_Tab2_Meta-analysis_Nodal_--Unnamed_0

Genes (168): EMP1, MMP9, CFD, BST2, TPRG1, PLAU, CLU, S100A7A, FST, GRHL3, TMPRSS11B, FAM3B, ACKR3, CAPN14, COL4A2, CTSC, SLC16A14, COL5A1, IFIT3, COX7A1, AMIGO2, FAP, ENDOU, AIM2, MAL, KRT4, CHRDL1, CRCT1, PDPN, IFI6, CGNL1, SPNS2, LY6G6C, TMPRSS11D, EYA2, FAM3D, CXCL17, CILP, COBL, MGLL, NELL2, COL12A1, SASH1, FN1, MYZAP, KRT13, IFI44L, CEP55, CYP3A5, CTTNBP2, MMP13, HLF, DAPL1, CDH3, PLEK2, ALDH3A1, PPL, TGFBR3, APOL1, GALNT6, MFAP4, TNFRSF12A, CYP2C18, MYO1B, SLURP1, EPSTI1, SCEL, TGM1, ALOX12, PARP12, ATP6V0A4, CXCL10, IFI44, FLG, CLIC3, CEACAM5, IFI27, SLC16A6, MMP12, SLCO1B3, PTN, ST6GALNAC1, ANKRD35, CYP4X1, CNFN, CXCL8, COL5A2, AIF1L, VSIG10L, BEX4, GBP5, MUC15, HERC5, CRNN, CLCA4, BLNK, ZNF185, EPHX3, CA2, NMU, SPINK5, TGM3, MAGEA3, PTHLH, VEGFC, RRAGD, PXDN, PITX1, MMP3, DPT, FMO2, HPGD, MEIS1, SEMA3C, PPP1R3C, KRT78, CRYAB, CSPG4, ITGA3, IL24, CMPK2, MMP10, ISG15, RHCG, GPX3, MMP1, IFIT1, AADAC, CYP4B1, TMPRSS11E, MAGEA6, FAT1, DDX60, ITM2A, ECM1, INHBA, GSDME, HOPX, DCBLD1, DNASE1L3, CEACAM6, LAMP3, MMP7, TYMP, GPD1L, SPRR3, KAT2B, KRT2, SPP1, PAX9, PMEPA1, TNC, RSAD2, COL4A1, A2ML1, PPP1R14C, LAMC2, IFI35, SERPINE1, CXCL11, TGFBI, AADACL2, EPCAM, KLK12, SPINK7, SCG5, EPHX2, SH3BGRL2
Column: mmc2.xlsx-Sup_Tab3_Meta-analysis_Nodal-Unnamed_0

Genes (147): COL12A1, WARS1, MMP7, SPINK7, PSMB9, PAX9, IFIT1, BST2, EMP1, CWH43, FAM3B, CAPNS2, NELL2, DAPL1, SERPINE1, ISG15, ST6GALNAC1, TYMP, LAMP3, PITX1, CAPN14, CXCL9, RTP4, DDX60, A2ML1, IFIT3, HOPX, CXCL17, MMP1, ALOX12, FCER1A, AIM2, TMPRSS11E, RSAD2, CTTNBP2, TMPRSS11D, CFD, KRT3, MAGEA6, TGFBR3, GSDME, CXCL11, CYP3A5, PRSS3, CEACAM5, DPT, EPSTI1, APOL1, GBP1, CNFN, PARP12, BLNK, IFI6, FAT1, EPCAM, AADAC, CDH3, MAGEA3, ITGA3, CRNN, TNFRSF12A, CHRDL1, CRYAB, MMP9, TGM1, AMIGO2, GPD1L, FLG, NMU, COL5A1, ALDH3A1, COL4A2, GBP5, ECM1, SLURP1, SPINK5, CLU, MMP13, MMP12, CSPG4, KRT13, MMP3, ZNF185, COL5A2, CA2, SPRR3, KRT4, SCEL, VEGFC, PDPN, GPX3, HPGD, KRT78, S100A7A, KRT2, SEMA3C, COL4A1, CXCL1, IFI35, CXCL10, IFI27, CYP4B1, CLCA4, TNC, KRT15, CTSC, PPL, TMPRSS11B, HERC5, CEACAM6, CILP, PLAU, PLEK2, GRHL3, IFI44, FN1, ATP6V0A4, FST, MMP10, SLCO1B3, VSIG10L, ACKR3, MGLL, RHCG, EPHX2, CYP4X1, CRCT1, INHBA, IL24, PXDN, LY6G6C, CYP2C18, MFAP4, LAMC2, TGFBI, CMPK2, IFI44L, SPP1, GALNT6, FAP, PTHLH, CXCL8, MUC15, FMO2, PTN, KLK12, TGM3
Column: mmc2.xlsx-Sup_Tab4_MD-DEG_PPI-Unnamed_0

Paper: PMC12016861
